Paper: PMC8430520
Source: Rummagene, which extracts columns of genes from supplementary tables. Genes are given as human symbols even where the study used another organism, and not in the table's order.

Column: ijms-22-09435.nxml--Osteolytic_Factors
Genes (9): CCL24, IL6, MMP13, MMP2, MMP9, PTGS2, SOX9, TNFSF11, VEGFA
